Paper: PMC4778790
Source: Rummagene, which extracts columns of genes from supplementary tables. Genes are given as human symbols even where the study used another organism, and not in the table's order.

Column: ott-9-1001.nxml--Gene
Caption: the DNA repair gene MLH1,50 APC-2,31 and the RB2/p130 gene, is involved in RB51,52 (**Table 1**)  DNA methylation in ocular tumorsRB1RASSF1AMGMTNEUROG1MSH6CD44PAX5GATA5TFF3CASP-8MLH1APC-2RB2/p130TERTDcR1 and DcR2CXCR4 and CCR7p16/INK4aCDKN2AE-cadherinDNMT3L
Genes (13): RASSF1 NEUROG1 MGMT DNMT3L MSH6 MLH1 CDKN2A GATA5 RB1 PAX5 TERT TFF3 CD44
